Paper: PMC12752400
Source: Rummagene, which extracts columns of genes from supplementary tables. Genes are given as human symbols even where the study used another organism, and not in the table's order.

Column: 13040_2025_Article_506.nxml-Table_7-Gene_s
Genes (8): ABI3BP, ACE, CTNND2, FCGR3A, GRM7, SMOC2, SMYD1, SYN3
